Paper: PMC6961577
Source: Rummagene, which extracts columns of genes from supplementary tables. Genes are given as human symbols even where the study used another organism, and not in the table's order.

Column: supp_gr.250217.119_Supplemental_Tables.xlsx-Table_S4_Unique_Editing_Sites-Unnamed_16
Caption: Supplemental Material
Genes (412): MCTS1, HDIP1, COG8, FLNB, FLNA, MTCL2, MED18, SMPD4, BMPR1A, ENSA, CBFA2T2, NEIL1, MGST1, SLC20A2, NICN1, GTF3C6, KRABD2, ZNF793, SRC, GNPNAT1, TOR1B, AGTPBP1, DTWD2, UPF3A, CFAP36, CTSA, WSB1, SGTB, CPNE1, ZGLP1, CENPV, STEAP1B, UBXN7, ARSA, YJU2B, ZNF329, UBAP1L, ADAM19, CDS2, MRPS11, GOLGA3, LRRC57, EFR3B, ELAPOR1, ZNF578, SPRYD7, GNB4, TMT1A, TXNDC15, PSPN, PPP6R2, METTL6, FAM20B, QTRT1, TSLIG3C, HPCAL4, CSAD, GNA12, LHFPL3, CERS4, GRSF1, GATD1, SUN1, LYRM2, C15orf61, RPS20, ENAH, SNAPC3, TIMM50, CENATAC, VPS41, TAF1D, LONP2, HSD17B12, MDM2, CES4A, ALDH6A1, BICDL1, ZNF432, CEP97, GGA2, UGGT1, ANKS1B, MT-ND5, ST8SIA5, UBB, NASP, AP4S1, POLR2D, DYNC1I2, ADGRL1, NDUFB8, PGS1, ZNF623, TMEM191C, HYDIN, NBPF9, STK35, PROSER3, HEATR3, XIAP, RPAP2, ZNF254, SCO1, GIPC2, AMD1, NDUFB1, PHAX, XPOT, SYP, DPH1, PSMD12, SLC25A3, SSBP2, ACER3, CRTC1, ACBD7, SPECC1, GGT7, SNRPD3, FBXO9, NBPF20, HCN4, NUDCD3, CCDC92, RPS19, GRIK1, EIF2B1, GTF2H3, TMEM179, PHACTR4, FBXW8, KAT8, CPE, SMIM14, INTS11, RPL14, PHF7, NBPF12, NOVA2, KIAA1143, ACSL6, CEACAM19, TIPE1, GNPTG, TPMT, NDUFS1, EGFL8, SLC6A7, RBM3, NBPF14, ARL10, CPSF4, ZNF461, BPNT1, ZBTB24, EIF3M, NOP14, EMC1, TIAL1, KSR1, ZNF611, PCCB, NABP2, BCAS4, CADPS, PARD6G, ZNF554, RBSN, NDUFC2, WDR86, GPALPP1, DESI1, FADS1, SNX22, SPTBN2, NUP43, PEX26, ZNF780B, KCNIP3, NOVA1, RSL1D1, COX7B, EIF2AK2, PAICS, SLC35D4, ULK1, TNFRSF25, NPM2, TAF1, MRPS5, PPP1R12B, TMPO, PPM1K, MRI1, TRMT2B, INPP5B, SDHAF4, RPL30, KIAA0930, NUPR2, SLC12A6, SURF4, SPTAN1, VHL, UCHL1, LY6G5B, ORC2, GRIA2, BTD, NIPA1, STUM, KIAA1586, RBBP4, ZNF714, TRPM7, CRYZL1, TSLIG1, ENDOV, ZNF587, UPP1, ZDHHC8, NDUFA10, MICOS10, UBE2J1, TOP3A, PPIA, MCM4, MAVS, HYCC2, COQ4, MPHOSPH8, SLC35F5, PLCH2, SCPEP1, RARS2, EEF2K, GRIK2, ACOT9, DRAXIN, TANGO2, PPIP5K1, RBM39, PLA2G4B, TAF13, RUMY4, PCNP, SOHLH1, C2orf72, MAP3K13, GTPBP10, CARD19, SNX12, CA11, ACTR8, SLITRK5, ZNF273, ZNF71, PRXL2A, PGLYRP1, C17orf75, PGAM5, HP1BP3, POM121, DCTN5, FASTK, MEIS3, RAB2B, SGPP2, LTBP3, RNF24, ANKRD23, LIPA, ANAPC16, TENT2, TAF6, SYN3, SRP9, TRIOBP, POLA1, SLC35E2B, RRP36, GPATCH2L, ZFP30, HCN1, DUSP18, RNF216, AP5B1, INIP, GJC1, EIF3K, TMED4, SVOP, SPRED3, ANKRD16, ZNF83, LNPK, TATDN3, GSR, ZNF738, RPL37, ZNF282, RAB11FIP4, IDH2, WDR4, CD46, KIF3A, WIPF2, ZNF708, STEEP1, GRK3, RPL37A, SLC25A29, C2orf68, DNAL1, SEC16A, MRPL30, ZYG11B, MRNIP, CDK10, ZNF250, ZNF397, CDK20, ATG12, OTULIN, GABRD, VMO1, ZNF121, C11orf58, PRKCSH, CDH22, NIPAL3, SLC25A16, CTSB, NUP155, HSPA4L, ATP9A, OPA3, ZNF253, PSMB2, CYCS, DCAF16, PNPLA3, SPRING1, PLEKHA2, NPTX1, RIC8B, MMD2, TMEM278, DCTN6, GIPC1, LURAP1, ZNF454, SUSD4, GPN2, TOP1MT, CLPX, PDZD7, POMK, TFDP2, SETSIP, C19orf12, PLEKHG2, ZSCAN21, METTL2B, CWF19L1, ARHGAP26, OSGEP, ZNF69, LYRM7, SLC66A1, PANK2, CCNYL1, PDCD5, GOLGA1, MTDH, FBXL18, GABPB1, MDM4, PRKAR2A, TRMT9B, RIMS3, COX18, TMEM131, DRG1, TMEM63B, GPC1, TTBK1, MPRIP, CABP1, PKD1, RANGAP1, ATP1A2, GPR153, NOM1, RAD1, TMEM25, RIF1, ATG14, CROCC, RCCD1, CACNG8, GEMIN6, RPL27A, ZNF431, LIMD1, FNBP1L, NBPF15, DGKZ, FAM153A, EXOSC6, SAR1A

Column: supp_gr.250217.119_Supplemental_Tables.xlsx-Table_S4_Unique_Editing_Sites-Unnamed_20
Caption: Supplemental Material
Genes (415): ZNF587, NUPR2, TMEM278, HEATR3, BCAS4, POM121, PLCH2, ANKS1B, STK35, NPM2, VHL, RBSN, GNPNAT1, LHFPL3, CABP1, EIF3M, TFDP2, ACOT9, MRPS5, MRPS21, DUSP18, HCN4, ZFP30, XPOT, RARS2, PGLYRP1, GSR, PEX26, ACSL6, SLC6A7, ACBD7, AP5B1, NABP2, FBXL18, ULK1, TMEM179, CD46, XIAP, ZNF71, PLEKHA2, EIF3K, ZGLP1, FLNB, MAVS, ZNF431, C17orf75, MTDH, PHAX, UBAP1L, PKD1, PNPLA3, TRMT2B, LONP2, SNX12, UGGT1, GNPTG, FADS1, NUP43, DPH1, ADAM19, PRXL2A, CRTC1, CENATAC, CROCC, ZNF780B, SURF4, RNF115, ARSA, HCN1, GIPC1, GGA2, SLC25A3, SLC35F5, SLITRK5, HYCC2, RPL37, PSMD12, ATG14, FBXO9, RPL14, DCAF16, MICOS10, MRI1, GEMIN6, ZNF253, RPL30, CES4A, CTSB, ZNF554, POMK, HDIP1, CBFA2T2, PGS1, SOHLH1, ZNF461, NBPF15, CEP97, DYNC1I2, PGAM5, SRC, CSAD, SPRYD7, RCCD1, DRAXIN, CYCS, OTULIN, KCNIP3, SPECC1, SUN1, RPL27A, CPSF4, MCTS1, TAF13, PPP6R2, TENT2, PLSCR3, PDCD5, UBE2J1, SEPTIN11, SPRED3, TOP1MT, CPNE1, GPALPP1, SPTBN2, SRP9, MED18, MRPL30, ZNF611, TAF1, ZYG11B, TNFRSF25, EEF2K, EIF2B1, PPIP5K1, NASP, SNRPD3, ST8SIA5, FASTK, NDUFB1, CEACAM19, BICDL1, ZNF329, GRIA2, TOP3A, ZSCAN21, BPNT1, IFNAR2-IL10RB, ARL10, RANGAP1, STUM, SNX22, ATP9A, LURAP1, GOLGA3, ZDHHC8, OSGEP, CLPX, WDR86, HSPA4L, NOP14, RPS19, COX7B, PHACTR4, GRIK1, GNA12, CDK20, METTL6, ZNF83, NDUFA10, CCNYL1, TXNDC15, CPE, FAM153A, MRPS11, PLA2G4B, IDH2, UCHL1, SYN3, EFR3B, MDM4, NPTX1, CA11, CADPS, PSPN, UBB, HSD17B12, SLC20A2, NICN1, RAB2B, MAP3K13, SMIM14, TANGO2, MTCL2, PHF7, INTS11, RAD1, TRMT9B, DCTN5, DESI1, NOVA2, BMPR1A, SMPD4, KIF3A, GRSF1, PSMB2, GTPBP10, GJC1, PLEKHG2, UPP1, YJU2B, FAM20B, C2orf68, CDS2, ZNF793, RUMY4, TAF1D, ZNF708, GOLGA1, GGT7, LTBP3, SAR1A, RIMS3, C2orf72, LYRM7, ZNF254, EIF2AK2, RPAP2, HP1BP3, COX18, ADGRL1, INPP5B, CWF19L1, KSR1, MGST1, TTBK1, ENAH, SYP, ATP1A2, ZNF738, PANK2, ATG12, MEIS3, RBM8A, TMEM191C, PDZD7, TIAL1, INIP, ALDH6A1, MPRIP, SNAPC3, NIPAL3, EGFL8, TIPE1, SVOP, VPS41, MPHOSPH8, NEIL1, WDR4, RIF1, GRIK2, AMD1, PPM1K, DRG1, CDH22, ANAPC16, ZNF121, LY6G5B, SPTAN1, EXOSC6, SLC66A1, GRK3, AP4S1, ZNF250, ZNF714, NDUFC2, CENPV, ARPIN, AGTPBP1, RAB11FIP4, ZNF282, FNBP1L, NDUFB8, NIPA1, DGKZ, CDK10, TMED4, DTWD2, LYRM2, BTD, C19orf12, ANKRD23, VMO1, SLC12A6, SGTB, KIAA1586, UBXN7, ZBTB24, LRRC57, TATDN3, ACTR8, PROSER3, GTF2H3, RSL1D1, ENDOV, RPS20, STEAP1B, ORC2, RIC8B, KAT8, TMEM131, KRABD2, RBBP4, TMT1A, SETSIP, CERS4, ZNF69, MMD2, PARD6G, NDUFS1, PPIA, RNF216, MDM2, SLC25A29, LIMD1, CARD19, CCDC92, TSLIG1, NOVA1, RRP36, NUP155, ACER3, TSLIG3C, TOR1B, SUSD4, EMC1, SLC35D4, OPA3, GABRD, SCO1, TRPM7, POLA1, POLR2D, TMPO, C11orf58, ZNF397, PRKAR2A, GPATCH2L, GPC1, GATD1, TAF6, ARHGAP26, SSBP2, GNB4, DNAL1, NUDCD3, FBXW8, CFAP36, PCCB, WIPF2, TRIOBP, LNPK, STEEP1, ZNF454, TMEM63B, TIMM50, ZNF623, GTF3C6, HPCAL4, SDHAF4, GABPB1, GPR153, SGPP2, COQ4, KIAA1143, ZNF273, RBM3, QTRT1, LZTS3, PPP1R12B, RPL37A, GIPC2, CTSA, CACNG8, NOM1, TMEM25, C15orf61, SPRING1, ENSA, UPF3A, DCTN6, TPMT, GPN2, ELAPOR1, ZNF432, WSB1, RNF24, ANKRD16, ZNF578, COG8, LIPA, METTL2B, SELENOO, PRKCSH, SCPEP1, PAICS, PCNP, SLC25A16, MRNIP, SEC16A, SLC35E2B, KIAA0930, MCM4, RBM39, FLNA, CRYZL1

Column: supp_gr.250217.119_Supplemental_Tables.xlsx-Table_S6_RBP_Motif_Enrichment-Unnamed_3; supp_gr.250217.119_Supplemental_Tables.xlsx-Table_S6_RBP_Motif_Enrichment-Unnamed_4
Caption: Supplemental Material
Genes (140): RBMS3, SRP54, NOVA2, RBM24, ELAVL2, TIA1, DAZAP1, ELAVL4, GRSF1, CELF1, XPO5, SRSF2, PABPC4, MSI1, SRSF1, RBM8A, HNRNPA1L2, CELF2, SSB, RBFOX1, HNRNPM, RBM4, SNRPA, RC3H1, HNRNPC, RBM25, ZFP36, PPRC1, HNRNPA3, CSTF2, RALY, HNRNPD, SRSF7, CNOT4, KHSRP, PABPN1, ZCRB1, RNASEL, SRSF5, PTBP1, NUDT21, DDX19B, SNRNP70, HNRNPAB, YBX1, RBM3, SRP68, SF1, KHDRBS1, ACO1, SRSF9, RBMS1, SRSF6, PABPC5, HNRNPA1, G3BP1, PPIE, FMR1, PCBP2, ERI1, PHAX, RBM14, ZNF638, SART3, EIF4B, HNRNPH1, RBM28, ZRANB2, RBM5, FXR1, TIAL1, ZC3H10, QKI, AKAP1, MBNL1, YTHDC1, HNRNPA0, HNRNPF, ELAVL1, NXF1, HNRNPLL, RBM41, PABPC1, ENOX1, DHX9, SRSF11, ADAR, SRSF3, HNRNPA2B1, PUM2, G3BP2, TARDBP, RBMX, RBM42, HNRNPH2, CELF5, RBFOX2, PUM1, HNRNPDL, PTBP2, SRP14, SRP19, ELAVL3, HNRNPU, TUT1, TRA2B, RBM6, AGO1, YBX2, ZNF346, SFPQ, U2AF2, NELFE, CPEB4, FXR2, RIGI, SUPV3L1, NOVA1, SAMD4A, HNRNPH3, KHDRBS2, HNRNPK, CELF4, ANKHD1, AGO2, IFIH1, PCBP1, TRA2A, IGHMBP2, SRSF4, NONO, SNRPB2, SYNCRIP, EIF4A3, KHDRBS3, CMTR1, FUS, ZFP36L2, HNRNPL, CPEB2
